Source: Rummagene, which extracts columns of genes from supplementary tables. Genes are given as human symbols even where the study used another organism, and not in the table's order.

Genes (242): ABCC2, ABCC3, ACOT4, ADAMTS15, ADAMTSL4, ADGRB2, ADIRF, AFAP1L2, AGBL2, ALOXE3, AMIGO2, ANKFN1, ANKRD1, ANKRD34A, ANPEP, AOC2, ARHGEF10L, ARRDC4, ASIC1, ATF3, B4GALNT1, B4GALNT4, BAHCC1, BARX2, BIRC3, BRSK2, BTG2, C16orf46, CABLES1, CALB2, CASP1, CASZ1, CCDC190, CCND2, CD68, CD82, CDA, CDH11, CELSR2, CFAP251, CFAP300, CFH, CITED4, CLMP, COL16A1, COL1A1, CORO1A, CRISPLD2, CSF3, CSPG4, CXCL12, CYB5R2, CYP11A1, CYP1A1, DCLK1, DCN, DEGS2, DEPDC7, DGAT2, DHRS2, DIO2, DKK3, DUOXA1, DZIP1, E2F2, EFNA3, EGR2, EMP2, FANK1, FBLN5, FBXO6, FMN1, FN3K, FNDC10, FOS, G0S2, GADD45A, GALNT16, GNAO1, GNG2, GPR137B, GREM1, GRIK4, GRTP1, H2AC20, H2BC21, HDAC5, HIC1, HMGA2, HSPA2, HTRA1, ID3, IFIT2, IFT88, IL18, IL24, IL32, IL6R, INHBE, IRX3, ITGA10, JAG2, KCNH3, KCNJ11, KCNMA1, KCNMB4, KCNQ4, KICS2, KIF17, KIRREL3, KISS1, KITLG, KLF17, KRT14, KRT15, KRT7, KRT80, KRT81, KRT86, LCP1, LHX4, LRP4, LTBP2, MAPT, MCOLN3, MDK, MMP1, MMP15, MOSMO, MT1E, MT1G, MT1X, MUC1, MYCL, MYPN, NES, NFATC4, NLRP10, NLRP3, NME4, NNMT, NOXRED1, NPAS3, NPR1, NR4A1, NYNRIN, OASL, OGDHL, OR10A6, OSCP1, OTUB2, OVCH2, PBX1, PCED1B, PCSK9, PDE2A, PDE4B, PDE4DIP, PER1, PHLDA3, PITPNC1, PLAAT3, PLEKHB1, POSTN, POU6F1, PPFIA4, PPM1J, PPT1, PROX2, PRTG, PTGFR, PTGS2, PTPN7, PTPRE, PTPRU, RAB3B, RAB3IL1, RASGRF1, RBPMS2, RGS16, RGS4, RGS9, RND1, RNF112, ROBO4, RRAD, RYR3, S100A10, S100A2, S100A4, S1PR1, SALL2, SAXO4, SBK1, SCARF1, SCNN1D, SECTM1, SELPLG, SERINC2, SHISA2, SLC22A15, SLC25A21, SLC2A4, SLC7A8, SLC9A5, SLCO1B3, SOCS2, SOX21, SP6, SPATA17, SPINT1, SPOCD1, SPX, STARD10, STAT5A, SYNE3, SYPL2, SYTL1, TAF1D, TC2N, TCEA3, THY1, TIE1, TINAGL1, TMEM231, TNFSF13B, TPH1, TRADD, TSC22D1, TTYH2, TUB, TXNIP, VAMP1, WDR25, WNK4, WNT10B, WNT11, WNT2B, WT1, ZBTB25, ZMIZ1, ZNF785
Column: oncotarget-07-78713-s002.xlsx-SIN3-Unique_gene_expression_changes_following_SIN3A_knockdown

Genes (19): ACOT4, CLMP, DIO2, DZIP1, EMP2, FOS, IL24, KIRREL3, KISS1, KRT81, NYNRIN, OASL, OTUB2, PTGFR, PTPRE, RGS16, RGS4, S100A2, SHISA2
Column: oncotarget-07-78713.nxml--SIN3A_knockdown
Caption: examined potential differences in the target genes for SIN3A and SIN3B. Total RNA from **2**  Up- and down-regulated genes after SIN3 knockdownGene IDDIO2ACOT4OASLKRT81IL24S100A2OTUB2SHISA2CLMPNYNRINLINC00460FOSPTPREEMP2DZIP1RGS4RGS16PTGFRKISS1KIRREL3

Paper: PMC5340233
